Paper: PMC11040649
Source: Rummagene, which extracts columns of genes from supplementary tables. Genes are given as human symbols even where the study used another organism, and not in the table's order.

Column: SC-015-D4SC00640B-s001.pdf-2-S13
Genes (15): RPS29 RPS15 RPS27 RPS20 RPS16 RPS21 RPS23 RPS26 RPS18 RPS25 HTR1E RPS19 RPS24 FAU RPS17
